Paper: PMC7584921
Gene lists read by software from the paper's tables and supplementary files (Rummagene). Names were converted to human gene symbols, whatever the organism studied; row order is not kept.

Column: mmc2.xlsx-Viral_interaction_proteomics-maxGene
Caption: and virion attachment (false discovery rate [FDR] q < 0.1) (Figures 3B and S2A–S2D; **Table S2**)  Table S2. Gene Set Enrichment Analysis for SARS-CoV-2 Pooled CRISPR Screen, Affinity Proteomics Enriched CRISPR Screen Genes for Each Viral Gene, and Gene Ontology (GO) Analyses of SARS-CoV-2, ZIKV, and IAV Pooled CRISPR Screens, Related to Figures 2, 3, and S2
Genes (27): ATP6AP1, ATP6V1A, CHPF, CSNK2B, ERMP1, FBLN5, GFER, GOLGA7, GOLGB1, HDAC2, HEATR3, MARK1, MRPS27, NUP98, NUTF2, PKP2, RAB7A, SIRT5, SLC27A2, STOML2, TBCA, THTPA, TIMM9, TRMT1, VPS11, ZC3H18, ZC3H7A

Column: mmc6.xlsx-Figure_4B-Statistics_for_Figure_4B
Caption: follow up tests; for clarity of presentation, all significance testing can be found in **Table S6**  Table S6. Significance Testing Results, Related to Figures 4, 5, S3, and S4
Genes (30): ACE2, ATP6AP1, ATP6V1A, BAX, CCDC22, CNOT4, COMMD3, CTSL, CXCL5, FBXO27, FBXO33, HDAC9, HNRNPC, INO80E, NPC1, PCID2, PIK3C3, PRKCA, PSMB5, RAB7A, SIGMAR1, SNX27, SPEN, TMEM165, TMPRSS13, TMPRSS2, TOR1AIP1, TRIM4, VPS35, ZC3H18

Column: mmc6.xlsx-Figure_S3D-Statistics_for_Figure_S3D
Caption: follow up tests; for clarity of presentation, all significance testing can be found in **Table S6**  Table S6. Significance Testing Results, Related to Figures 4, 5, S3, and S4
Genes (8): ACE2, ATP6AP1, CTSL, NPC1, PIK3C3, RAB7A, SNX27, VPS35

Column: mmc6.xlsx-Figure_S3E-Statistics_for_Figure_S3E
Caption: follow up tests; for clarity of presentation, all significance testing can be found in **Table S6**  Table S6. Significance Testing Results, Related to Figures 4, 5, S3, and S4
Genes (49): ACTR2, ARPC3, ATF5, ATP6AP2, ATP6V0B, ATP6V0C, ATP6V1A, ATP6V1B2, ATP6V1C1, ATP6V1G1, ATP6V1H, BAX, CCDC93, CCL26, CNOT4, COMMD2, COMMD3, COMMD4, CTSL, CXCL5, FBXO27, FBXO33, HDAC9, HNRNPC, INO80E, IRF9, MYPOP, NLRP12, NPC1, NTF3, NTF4, PCID2, PSMB5, RAB7A, SERINC5, SIGMAR1, SLC38A12, SMAP1, SNX27, SPEN, TRIM4, TRIM40, TRIOBP, TTC4, VMA12, VPS29, VPS35, WASHC4, ZC3H18

Column: mmc4.xlsx-DGIdb-Gene
Caption: See also Figures S3 and **S4**  Table S4. DGIdb Druggable Gene Details for Top-Ranked CRISPR Screen Genes and FDA Approval Status of Tested Inhibitors, Related to Figures 4 and S4
Genes (153): ABHD6, ACE2, ACP5, ACTR2, ACVR1C, ADAM10, ADSS2, AGER, AGTR1, AKT1S1, ALOX15, ALPP, ARID1A, ATP6V1A, BAD, BAX, BCORL1, BRDT, CA5B, CACNA2D1, CACNG2, CAMK2D, CASP5, CATSPER4, CCND1, CD7, CD8B, CDK5, CDKN1C, CDKN2D, CHEK2, CLCN6, COL3A1, CPB1, CPM, CSF3R, CTSL, CXCR6, CYP11B2, DYRK3, E2F3, EEF2, EPHA3, EPHB4, EPHX1, EPOR, ERAP2, EREG, ETV1, EZH1, F2R, FAP, FDPS, FER, FGFR4, FZD8, GABRQ, GFER, GJA4, GNRH1, GPR17, GPR52, HDAC9, HEBP1, HIPK3, HNF1A, HTR1A, HTR1E, HUS1, IL12A, IL12RB2, IL2, IL27, IPO7, JUN, KCNA4, KCNE1, KCNG2, KCNJ11, KLK14, KLKB1, KRT19, LAMC3, LATS2, LCAT, LIPC, LNPEP, MAP3K11, MARK1, MGAM, MLKL, MMP12, MPST, NDUFA3, NF2, NFKBIL1, NODAL, NPY4R, OGG1, PCSK9, PDCD1, PGD, PI3, PIK3C3, POLD1, PPID, PPP3CB, PRKAA1, PRKCA, PRKD2, PRKX, PRMT6, PRMT7, PRMT8, PSEN1, PSMC3IP, PTGES, PTK2B, PTK6, PVALB, QPRT, REG1A, RPS6KA4, RPTOR, S1PR2, S1PR5, SERPING1, SETBP1, SFTPA1, SIGMAR1, SLC16A3, SLC25A5, SLC29A4, SLC6A9, SLCO2A1, SMARCB1, SOCS1, SPHK2, SRD5A1, SRD5A3, TBXAS1, TGFB2, THBD, TLE3, TNFRSF12A, TNNC2, TNNT3, TPCN1, TRPC4, TSC1, TUBB2B, TXK, XPNPEP2

Column: mmc4.xlsx-FDA_approval_status-Data_retrieved_on_May_18th_2020_from_clinicaltrials_gov_and_other_various_sources
Caption: See also Figures S3 and **S4**  Table S4. DGIdb Druggable Gene Details for Top-Ranked CRISPR Screen Genes and FDA Approval Status of Tested Inhibitors, Related to Figures 4 and S4
Genes (8): BRPF1, CALR, DRD2, HDAC9, MAPK3, MMP12, PIK3C3, PRKCA

Column: mmc5.xlsx-DEGs-CRISPR_perturbation
Caption: with a single-cell transcriptomic and proteomic readout (Mimitou et al., 2019; Figure 5 A; **Table S5**)  Table S5. ECCITE-Seq Reagents and Differentially Expressed Genes, Related to Figures 5 and S5 and STAR Methods
Genes (11): ACE2, ATP6AP1, ATP6V1A, CCDC22, CNOT4, HNRNPC, NPC1, PIK3C3, RAB7A, TMEM165, ZC3H18

Column: mmc5.xlsx-DEGs-gene
Genes (1609): AARS1, AATF, ABCC2, ABCC3, ABCE1, ABHD14B, ABHD2, ABRACL, ACAT2, ACBD6, ACOT13, ACSL3, ACSL4, ACTA2, ACTB, ACTG1, ACTMAP, ACTN4, ACTR3, ACYP2, ADAM10, ADISSP, ADM, ADRM1, ADSL, AFG3L2, AGR2, AGTRAP, AHCY, AHNAK, AHNAK2, AHSA1, AIMP2, AJM1, AK2, AK3, AK4, AKAP12, AKR1A1, AKR1B1, AKR1B10, AKR1C1, AKR1C2, AKR1C3, AKR7A2, ALDH1A1, ALDH3A1, ALDH3A2, ALDH3B1, ALDOA, ALDOC, ALKBH6, ALYREF, AMIGO2, AMZ2, ANAPC11, ANAPC13, ANAPC16, ANGPTL4, ANLN, ANP32A, ANP32B, ANP32E, ANTKMT, ANXA1, ANXA2, ANXA3, ANXA4, AOPEP, AP1M2, AP2S1, AP3S1, APEX1, APIP, APOC1, APP, APRT, AREG, ARF1, ARF6, ARHGDIA, ARIH2, ARL16, ARL3, ARL4C, ARLN, ARPC1B, ARPC2, ARPC5L, ARRB2, ASAH1, ASF1B, ASPH, ASPHD1, ASPM, ATAD2, ATAD5, ATF3, ATF4, ATG12, ATG3, ATIC, ATOX1, ATP1B1, ATP2A2, ATP5F1A, ATP5F1B, ATP5F1C, ATP5F1D, ATP5F1E, ATP5MC1, ATP5MC3, ATP5PB, ATP5PD, ATP6AP1, ATP6AP2, ATP6V0E1, ATP6V1F, ATP6V1G1, ATXN10, AURKA, AURKAIP1, AURKB, AVPI1, B2M, B9D1, BAG1, BAG3, BANF1, BAZ1B, BBLN, BCAT2, BCCIP, BCL2L1, BCL2L12, BCLAF1, BDP1, BEX3, BFSP1, BHLHE40, BIRC3, BIRC5, BIRC6, BLOC1S2, BLVRB, BNIP3, BNIP3L, BOD1, BOP1, BRCA1, BRD2, BRI3, BRIX1, BRK1, BRMS1, BSG, BTF3, BTG1, BUB3, BUD23, BUD31, BZW2, C11orf58, C12orf75, C15orf40, C1QBP, C1S, C1orf122, C1orf53, C3, C9orf85, CA12, CA9, CACYBP, CALD1, CALM1, CALM2, CALM3, CALR, CALU, CAMK2N1, CAMLG, CAPN2, CAPRIN1, CARHSP1, CAV1, CAV2, CAVIN1, CBR1, CBX1, CBX3, CBX5, CCDC106, CCDC167, CCDC25, CCDC85B, CCDC86, CCDC90B, CCL2, CCM2, CCNA2, CCNB1, CCNB1IP1, CCNB2, CCND3, CCNI, CCPG1, CCT2, CCT3, CCT4, CCT5, CCT6A, CCT7, CCT8, CD151, CD24, CD320, CD38, CD44, CD46, CD55, CD59, CD63, CD68, CD70, CD9, CD99, CDA, CDC123, CDC20, CDC25B, CDC37, CDC6, CDCA2, CDCA3, CDCA5, CDCA7, CDCA8, CDK1, CDK2AP2, CDK4, CDKN1A, CDKN3, CDT1, CEACAM6, CEBPB, CEBPD, CEBPZOS, CENPA, CENPF, CENPK, CENPM, CENPN, CENPV, CENPW, CENPX, CEP55, CES2, CFD, CFL1, CHAF1A, CHAMP1, CHCHD10, CHCHD4, CHCHD5, CHLSN, CHMP2B, CHORDC1, CIAO2B, CIAPIN1, CITED4, CKB, CKS1B, CKS2, CLCF1, CLEC11A, CLIC1, CLPTM1L, CLSPN, CLTA, CLU, CMC1, CMPK1, CNBP, CNFN, CNN3, COA1, COA4, COA5, COA6, COMMD4, COMMD6, COMT, COPS3, COPS6, COPZ1, COPZ2, COQ4, COTL1, COX14, COX19, COX20, COX4I1, COX5A, COX7A2L, COX8A, COXFA4L3, CPA4, CPLX2, CPSF6, CRIP2, CRIPT, CRTAP, CRYAB, CSE1L, CST3, CSTB, CTCF, CTNNAL1, CTSB, CTSD, CTSL, CTSS, CUEDC2, CUTA, CUTC, CXCL1, CXCL5, CXCL8, CYB5A, CYB5B, CYB5R3, CYC1, CYCS, CYP24A1, CYP51A1, CYSTM1, DAB2, DAZAP1, DBI, DCAF13, DCBLD2, DCTPP1, DCUN1D5, DCXR, DDB2, DDIT3, DDIT4, DDX23, DDX24, DDX27, DDX39A, DDX46, DDX56, DECR1, DEF8, DEK, DERA, DGUOK, DHCR24, DHCR7, DHFR, DKC1, DKK1, DLGAP5, DLL3, DMAC1, DMKN, DNAJA1, DNAJA2, DNAJA3, DNAJB1, DNAJC2, DNAJC7, DNAJC8, DNAJC9, DNMT1, DPM2, DPM3, DPP7, DPY30, DPYSL2, DRAP1, DSG2, DSTN, DTWD1, DTYMK, DUSP23, DUSP3, DUT, DYNC2I2, DYNLL1, E2F1, EBNA1BP2, ECHS1, ECI1, ECT2, EDF1, EDN1, EEA1, EEF1A1, EEF1B2, EEF1D, EEF2, EEIG1, EFHD2, EID1, EIF1, EIF1AX, EIF2AK1, EIF2S1, EIF2S2, EIF2S3, EIF3A, EIF3D, EIF3F, EIF3G, EIF3H, EIF3I, EIF3K, EIF4A2, EIF4A3, EIF4E, EIF4EBP1, EIF4G1, EIF4H, EIF5, EIF5A, EIF6, ELF3, ELOB, EMC10, EMC9, EMD, EMG1, EML4, EMP2, EMP3, ENO1, ENO2, ENY2, EPAS1, EPHX1, EPRS1, ERAL1, ERCC1, EREG, ERG28, ERGIC1, ERH, ERO1A, ETFA, ETFRF1, ETHE1, EWSR1, EXOSC4, EXOSC5, EXOSC8, EZH2, FAAP20, FABP5, FADS1, FADS2, FAM162A, FAM174C, FAM24B, FAM50A, FANCI, FARSA, FARSB, FASN, FASTKD4, FBL, FBN2, FBXL5, FBXO17, FBXO32, FBXW5, FDFT1, FDPS, FDXR, FEN1, FEZ2, FH, FHL2, FIBP, FKBP3, FKBP4, FLNB, FLOT2, FN1, FNDC3B, FOSL1, FOXM1, FTH1, FTL, FUS, FXYD5, G3BP1, G6PD, GADD45A, GADD45GIP1, GALE, GALK1, GALNT1, GAPDH, GCLM, GCNT3, GDF15, GDI2, GEMIN4, GET3, GFER, GFUS, GGCT, GGH, GGNBP2, GINS2, GLIPR1, GLOD4, GLRX, GLRX3, GLRX5, GLS, GMCL1, GMNN, GMPS, GNAS, GNB2, GNG11, GNPDA1, GNPTG, GOLGB1, GOPC, GOT2, GPATCH4, GPI, GPRC5A, GPS1, GPX2, GPX4, GRB2, GRN, GRPEL1, GRWD1, GSPT1, GSTZ1, GTF2A2, GTF3C6, GTPBP4, GTSE1, GUK1, GULP1, H1-0, H1-10, H1-3, H1-4, H2AJ, H2AX, H2AZ1, H2AZ2, H3-3A, H3-3B, H4C3, H4C8, HACD1, HAUS4, HCFC1R1, HDAC1, HDDC3, HDGF, HEBP1, HECTD1, HELLS, HERC4, HIF1A, HIGD1A, HIKESHI, HINT1, HJURP, HLA-C, HLTF, HM13, HMBS, HMGA1, HMGB1, HMGB2, HMGB3, HMGCR, HMGCS1, HMGN2, HMMR, HMOX1, HNRNPA0, HNRNPA2B1, HNRNPA3, HNRNPAB, HNRNPC, HNRNPD, HNRNPDL, HNRNPF, HNRNPH3, HNRNPK, HNRNPL, HNRNPM, HNRNPR, HNRNPU, HNRNPUL1, HOXB8, HPF1, HPGD, HPRT1, HPS1, HRAS, HSBP1, HSD17B10, HSP90AA1, HSP90AB1, HSP90B1, HSPA1A, HSPA4, HSPA5, HSPA8, HSPA9, HSPB1, HSPB8, HSPBP1, HSPD1, HSPG2, HTATIP2, HTATSF1, IAH1, IARS2, ID1, ID2, ID3, IDH1, IDI1, IER3, IFI27L2, IFRD1, IFRD2, IFT20, IFT27, IGFBP1, IGFBP3, IGFBP4, IGFBP7, IL18, ILF2, ILF3, IMMP1L, IMP3, IMPA2, IMPDH2, INO80E, INSIG1, INTS10, IP6K2, IRF2BP2, ISCU, ISOC2, ITGA3, ITGB1, ITM2B, JAK1, JOSD2, JPT1, JUN, JUNB, KCNMA1, KDELR1, KHDRBS1, KIF20B, KIF22, KPNA2, KPNB1, KRCC1, KRT18, KRT19, KRT7, KRT8, KRT81, KRT85, KTN1, KXD1, KYNU, L3HYPDH, LACTB, LAMP2, LAMTOR1, LAMTOR2, LAMTOR4, LAMTOR5, LAPTM4B, LARP6, LARS1, LAS1L, LBH, LBR, LCN2, LDHA, LDLR, LDOC1, LEPROTL1, LETMD1, LGALS1, LGALS3, LIG1, LIMCH1, LITAF, LMAN1, LMNA, LMNB1, LMNB2, LMO4, LOXL2, LPIN1, LRP10, LRPPRC, LRR1, LRRC59, LSM14A, LSM2, LSM3, LSM4, LUC7L, LXN, LY6E, LYPD1, LYPLA1, LYRM1, M6PR, MACROH2A1, MAD2L1, MAGOH, MAGOHB, MALL, MALSU1, MANF, MAP1B, MAP1LC3B, MAP2K2, MAP3K13, MARCKS, MARCKSL1, MATN2, MBOAT7, MCM10, MCM2, MCM3, MCM4, MCM5, MCM6, MCM7, MDH1, MDH2, MDM2, MED10, MELK, MELTF, MESD, MET, METRN, METTL23, METTL5, MFGE8, MFSD1, MGAT4B, MGST1, MGST3, MIEN1, MIF, MIPEP, MIS18BP1, MKI67, MKNK2, MLEC, MLLT11, MMAB, MMADHC, MMP24OS, MORC4, MPDU1, MPLKIP, MPST, MRPL11, MRPL13, MRPL15, MRPL16, MRPL18, MRPL20, MRPL21, MRPL22, MRPL24, MRPL27, MRPL28, MRPL3, MRPL36, MRPL4, MRPL40, MRPL45, MRPL46, MRPL47, MRPL51, MRPL52, MRPL58, MRPS16, MRPS18B, MRPS18C, MRPS2, MRPS21, MRPS23, MRPS26, MRPS33, MRPS34, MRPS35, MRPS7, MRRF, MRTO4, MSH6, MSMO1, MSRB2, MT-CO1, MT-CO2, MT-CO3, MT-CYB, MT-ND1, MT-ND2, MT-ND3, MT-ND4, MT-ND4L, MT-ND5, MT-ND6, MT1X, MT2A, MTHFD1, MTHFD1L, MTHFD2, MUC12, MUC3A, MVB12A, MVD, MYBL2, MYG1, MYL12A, MYL5, MYL6, MYO19, NAA20, NACA, NADSYN1, NAE1, NAMPT, NAP1L1, NASP, NBDY, NCAPD2, NCAPG, NCBP2AS2, NCOA4, NCOR1, NDRG1, NDUFA10, NDUFA12, NDUFA3, NDUFA8, NDUFAB1, NDUFAF3, NDUFB10, NDUFB2, NDUFB6, NDUFB9, NDUFC1, NDUFS2, NDUFS3, NDUFS5, NDUFS6, NDUFS8, NDUFV3, NEU1, NFIC, NFKBIA, NFU1, NGDN, NGRN, NHP2, NICOL1, NINJ1, NIP7, NIPSNAP1, NIT2, NMRAL1, NNMT, NOB1, NOL11, NOL7, NOLC1, NONO, NOP10, NOP16, NOP56, NOP58, NOPCHAP1, NOSIP, NPC1, NPC2, NPDC1, NPM1, NPM3, NQO1, NQO2, NR0B1, NR3C1, NSD2, NSFL1C, NSMCE1, NSMCE4A, NSUN2, NT5C, NT5C3A, NTMT1, NUBP2, NUCB1, NUCKS1, NUCLEOLIN, NUDC, NUDCD2, NUDT1, NUDT14, NUDT21, NUDT5, NUP37, NUPR1, OAZ1, OCIAD1, OCIAD2, ODC1, OPTN, ORAI3, ORC6, ORMDL1, OST4, OTUB1, OXLD1, P4HA1, P4HB, PA2G4, PABPC1, PAF1, PAFAH1B3, PAGR1, PAICS, PALLD, PAPPA, PARK7, PARP1, PAWR, PAXX, PBK, PCBD1, PCBP1, PCBP2, PCDH9, PCED1B, PCNA, PCNP, PCSK1N, PCYT2, PDAP1, PDCD2, PDCD5, PDE10A, PDHA1, PDIA4, PDIA6, PDLIM1, PDLIM5, PDXK, PDZK1IP1, PEA15, PEG10, PELP1, PEMT, PEPD, PERP, PEX39, PFDN2, PFDN4, PFDN6, PGAM1, PGD, PGK1, PGM2L1, PGP, PHB1, PHB2, PHF19, PHF5A, PHGDH, PHLDA1, PHLDA2, PHLDA3, PIH1D1, PIMREG, PIN4, PIP, PIR, PITX1, PKM, PKMYT1, PLAAT3, PLAU, PLAUR, PLD3, PLIN2, PLK1, PLK2, PLOD2, PLP2, PLPP2, PMEPA1, PMVK, PNPLA2, PNPLA4, PNRC1, POLD2, POLR1D, POLR2C, POLR2E, POLR2G, POLR2I, POLR2K, POLR2L, POLR3K, PON3, POP4, POP7, POR, PPA1, PPIA, PPIB, PPIH, PPM1G, PPP1CA, PPP1CC, PPP1R14A, PPP1R14B, PPP2R1A, PPP5C, PQBP1, PRDX1, PRDX3, PRDX4, PRDX5, PRDX6, PRELID1, PRELID3B, PRKDC, PRMT1, PROCR, PRPF19, PRPF31, PRPF40A, PRPF6, PRPF8, PRR13, PRR15, PRSS23, PRXL2A, PSAP, PSAT1, PSIP1, PSMA3, PSMA4, PSMA5, PSMA7, PSMB1, PSMB2, PSMB3, PSMB5, PSMB6, PSMB7, PSMC1, PSMC2, PSMC3, PSMC4, PSMC5, PSMC6, PSMD1, PSMD11, PSMD12, PSMD13, PSMD2, PSMD3, PSMD4, PSMD6, PSMD7, PSMD8, PSME2, PSME3, PSME3IP1, PSMF1, PSMG4, PSPC1, PTBP1, PTEN, PTGES, PTGES2, PTGES3, PTGR1, PTK2, PTMA, PTMS, PTOV1, PTRH2, PTTG1, PUF60, PUS1, PXMP2, PYCARD, PYCR1, QSOX1, RAB10, RAB27B, RAB31, RAB32, RAB3B, RAB40B, RAB7A, RABEPK, RABL6, RAC3, RACGAP1, RACK1, RAD21, RAD51C, RAE1, RAN, RANBP1, RARRES1, RBBP4, RBBP7, RBCK1, RBIS, RBM17, RBM25, RBM3, RBM39, RBM42, RBM8A, RBMX, RBX1, RCC1, RCN2, REEP3, REEP4, RER1, RFC2, RFC4, RFK, RHBDD2, RHNO1, RHOA, RHOBTB3, RHOF, RHOQ, RIDA, RMI2, RNASEH2C, RNASEK, RND3, RNF167, RNF187, RNH1, RNPS1, ROMO1, RP9, RPA3, RPAIN, RPL10, RPL11, RPL12, RPL13A, RPL14, RPL22L1, RPL24, RPL26, RPL28, RPL30, RPL32, RPL34, RPL35, RPL35A, RPL36AL, RPL39, RPL39L, RPL41, RPL5, RPL7A, RPLP0, RPLP1, RPN1, RPP25L, RPP30, RPS12, RPS14, RPS15A, RPS19, RPS2, RPS21, RPS23, RPS24, RPS27, RPS27A, RPS27L, RPS28, RPS3, RPS3A, RPS4X, RPS4Y1, RPS8, RRAD, RRM1, RRM2, RRM2B, RRP7A, RSL1D1, RTCB, RTL8C, RTN3, RTN4, RTRAF, RUVBL1, RUVBL2, S100A10, S100A16, S100A3, S100A4, S100A6, SAC3D1, SACK1D, SAE1, SARAF, SAT1, SAT2, SBDS, SCAND1, SCCPDH, SCD, SCO2, SDCBP, SDF2L1, SDHB, SDHC, SEC13, SEC61G, SELENOH, SELENOM, SELENOW, SEM1, SERBP1, SERF2, SERINC2, SERPINB6, SERPINE1, SERPINE2, SERTAD1, SET, SEZ6L2, SF1, SF3B2, SF3B4, SF3B5, SFN, SFPQ, SFRP1, SFXN1, SH3BGRL3, SHC1, SHISA4, SHMT1, SIGIRR, SIVA1, SKA2, SKIC8, SLBP, SLC16A3, SLC1A5, SLC25A1, SLC25A11, SLC25A3, SLC25A4, SLC25A5, SLC25A6, SLC27A2, SLC27A5, SLC2A1, SLC2A4RG, SLC3A2, SLC7A5, SLIRP, SLPI, SLTM, SMAD2, SMARCC1, SMC1A, SMC3, SMC4, SMIM19, SMIM29, SMKR1, SMS, SNAPC5, SNORC, SNRNP25, SNRNP40, SNRNP70, SNRPA, SNRPA1, SNRPB, SNRPB2, SNRPC, SNRPD1, SNRPD2, SNRPE, SNRPF, SNRPG, SNU13, SNX17, SNX3, SNX6, SNX8, SOD1, SOX4, SPAG5, SPATS2L, SPINT2, SPNS1, SPP1, SQLE, SQSTM1, SRA1, SRGN, SRI, SRM, SRP9, SRPK1, SRPK2, SRRT, SRSF10, SRSF11, SRSF2, SRSF3, SRSF7, SSB, SSBP1, SSH2, SSNA1, SSR4, SSRP1, ST13, STC2, STIP1, STK17A, STK32C, STMN1, STMP1, STOM, STOML2, STYXL1, SUCLG1, SUGCT, SUMO1, SUMO2, SUPT16H, SURF2, SYNGR2, SYNPO, SYT1, SYTL2, TACC3, TACO1, TAF12, TAF15, TAF9, TAGLN, TAGLN2, TALDO1, TATDN1, TBC1D7, TBCB, TCAF1, TCEA1, TCEAL9, TCERG1, TCF25, TCIM, TCP1, TDP2, TECR, TESC, TEX30, TFAM, TFDP1, TFPI, TFPI2, TGFB2, TGFBI, TGFBR2, TGM2, THOC3, THOC6, THOC7, THRAP3, TIAL1, TIMCC, TIMELESS, TIMM10, TIMM13, TIMM17A, TIMM17B, TIMM23, TIMM50, TIMP1, TIMP2, TJP1, TK1, TKT, TM4SF1, TM4SF20, TM7SF2, TM7SF3, TMCC1, TMED9, TMEM106B, TMEM106C, TMEM126A, TMEM134, TMEM141, TMEM147, TMEM14B, TMEM160, TMEM165, TMEM167A, TMEM205, TMEM219, TMEM230, TMEM256, TMEM258, TMEM263, TMEM97, TMPO, TMSB10, TMSB4X, TNFAIP1, TNFAIP2, TNFRSF12A, TNFRSF1A, TNFSF9, TNIP1, TNNT1, TNPO1, TOMM22, TOMM40, TOMM7, TOP1, TOP2A, TP53, TP53I3, TPBG, TPGS1, TPI1, TPM1, TPM2, TPM3, TPM4, TPR, TPRKB, TPT1, TPX2, TRA2B, TRAF4, TRAM1, TRAP1, TRAPPC2L, TRAPPC6A, TRIB3, TRIM28, TRIP13, TRIR, TRMT112, TRNP1, TROAP, TSEN15, TSPAN14, TSPAN15, TSPAN4, TTC3, TUBA1A, TUBA1B, TUBA1C, TUBA4A, TUBB, TUBB4B, TUBGCP2, TUFM, TXN, TXNL1, TYMS, U2AF2, U2SURP, UBA2, UBB, UBC, UBE2C, UBE2D3, UBE2H, UBE2I, UBE2L3, UBE2M, UBE2N, UBE2S, UBE2T, UBE2V2, UBE3C, UBL4A, UBL5, UBR4, UBTF, UBXN1, UCHL1, UCK2, UCP2, UGDH, UHRF1, UMPS, UNG, UPK1B, UPP1, UQCC2, UQCC3, UQCC5, UQCR11, UQCRC1, UQCRFS1, UQCRQ, USP1, USP8, UTP14A, UTP18, VAPA, VAT1, VBP1, VCAN, VCP, VDAC1, VDAC2, VDAC3, VIM, VMP1, VPS13C, VPS25, VPS29, VTI1B, WASHC5, WDR18, WDR74, WDR77, WNT7B, WSB1, XRCC5, XRCC6, XRN2, XTBD1, YBEY, YBX3, YIF1B, YLPM1, YPEL3, YPEL5, YWHAB, YWHAE, YWHAH, YWHAQ, YWHAZ, ZBED11, ZC3H18, ZC3H8, ZCRB1, ZDHHC12, ZFAND1, ZFAND2A, ZFAND6, ZFP36, ZFR, ZFTRAF1, ZMAT3, ZNF207, ZNF226, ZNF428, ZNF580, ZNF706, ZNFX1, ZNRD2, ZP3, ZSWIM7, ZWINT, ZYX

Column: mmc3.xlsx-Cas9_guide_RNAs-Gene_target
Caption: 3 guide RNAs distinct from the guides present in the GeCKOv2 genome-wide CRISPR library (**Table S3**)  Table S3. Arrayed Validation CRISPR Guide RNAs and Short-Interfering RNAs, Related to Figures 4, S3, and S4 and STAR Methods
Genes (29): ACE2, ATP6AP1, ATP6V1A, BAX, CCDC22, CNOT4, COMMD3, CTSL, CXCL5, FBXO27, FBXO33, HDAC9, HNRNPC, INO80E, NPC1, PCID2, PRKCA, PSMB5, RAB7A, SIGMAR1, SNX27, SPEN, TMEM165, TMPRSS13, TMPRSS2, TOR1AIP1, TRIM4, VPS35, ZC3H18

Column: mmc3.xlsx-siRNAs-gene_id
Genes (51): ACTR2, ACTR3, ARPC3, ATP6AP1, ATP6AP2, ATP6V0B, ATP6V0C, ATP6V0D1, ATP6V1B2, ATP6V1C1, ATP6V1G1, ATP6V1H, BAX, CCDC22, CCDC93, CCL26, CCZ1B, CNOT4, COMMD2, COMMD3, COMMD3-BMI1, COMMD4, CTSL, CXCL5, EMC7, FBXO27, FBXO33, HDAC9, HNRNPC, INO80E, IRF9, MYPOP, NLRP12, NPC1, PCID2, PSMB5, RAB7A, RNASEK, SERINC5, SLC38A12, SMAP1, SNX27, SPEN, TMEM165, TRIM4, TTC4, VMA12, VPS29, VPS35, WASHC4, ZC3H18
